Paper: PMC7291505
Source: Rummagene, which extracts columns of genes from supplementary tables. Genes are given as human symbols even where the study used another organism, and not in the table's order.

Column: 13578_2020_Article_437.nxml--Gene
Caption: post-transfection due to the low expression level of XIAP protein at this time. Following **2**  Differentially expressed proteins in response to siRNA against XIAP in MCF-7 cellsGRP78ENPLATPBGDIBGRP75G6PDENO1ALBUPRDX2TCPEFKBP4HS71AHS71BHSP7CHS90ANPMCRKPA2G4SERATBA1BSAM50KPYMPRDX6HSPB1CH60TCPZTBB5IF5A1EF1GPDIA1
Genes (5): GAPDH, XIAP, SAMM50, ENO1, CRK

Column: 13578_2020_Article_437.nxml--Gene_product
Genes (16): ENO1, HSPA9, P4HB, PHGDH, HSPB1, NPM1, EEF1G, CCT6A, FKBP4, PRDX2, G6PD, CRK, PA2G4, PRDX6, SAMM50, HSPA5
